Paper: PMC4354423
Gene lists read by software from the paper's tables and supplementary files (Rummagene). Names were converted to human gene symbols, whatever the organism studied; row order is not kept.

Column: fgene-06-00098.nxml--E3_ligase
Caption: molecule BAX (Miyashita and Reed, 1995) and the BH3-only proteins PUMA (Nakano and Vousden, **2**)  DUBs involved in DDIAUSP7USP4USP2aUSP10USP42USP29UCH-L1Otubain 1USP9XUSP18
Genes (9): COP1 ITCH KITLG MDM2 RCHY1 RNF186 TRIM17 TRIM2 UBE3A

Column: fgene-06-00098.nxml--DUB
Caption: molecule BAX (Miyashita and Reed, 1995) and the BH3-only proteins PUMA (Nakano and Vousden, **2**)  DUBs involved in DDIAUSP7USP4USP2aUSP10USP42USP29UCH-L1Otubain 1USP9XUSP18
Genes (7): USP10 USP18 USP29 USP4 USP42 USP7 USP9X
